Paper: PMC3951511
Source: Rummagene, which extracts columns of genes from supplementary tables. Genes are given as human symbols even where the study used another organism, and not in the table's order.

Column: v1.xml-Table_1-SMARC
Genes (9): SMARCD2, SMARCA2, SMARCD3, SMARCA4, SMARCC1, SMARCE1, SMARCD1, SMARCC2, SMARCB1
